Paper: PMC5451119
Source: Rummagene, which extracts columns of genes from supplementary tables. Genes are given as human symbols even where the study used another organism, and not in the table's order.

Column: v1.xml-Table_3-SNP_metabolite
Genes (9): AK9, KCNN3, TAT, CYP7A1, SLC22A1, SLC22A4, FADS2, SLC16A10, GCKR
